Paper: PMC12833908 (part 2 of 4)
Gene lists read by software from the paper's tables and supplementary files (Rummagene). Names were converted to human gene symbols, whatever the organism studied; row order is not kept.

Column: media-9.xlsx-Astro-braak_decrease_early
Genes (248): ABR ABTB2 ACADVL ADAMTS17 ADAMTS9 ADGRB1 ADGRG1 AFF3 ALDH1A1 AMZ2 APC2 APCDD1 APOE ASAP2 ASPNAT ATP1B2 ATP2C1 BCAN BMP7 BMPR2 BRINP2 C2orf72 CACHD1 CADPS CALN1 CAMK1D CAMK2G CASKIN1 CCDC200 CD38 CDC42EP4 CEP85L CHD9 CHL1 CIRBP CKB CLU COL5A3 CORO2B CPE CRY2 CST3 CTSH CTXND1 CUX1 CXCL14 DAAM2 DBI DCLK2 DENND2A DENND5B DNAJB1 DNM2 DOK5 EDNRB EFR3B EIF1 ELOVL2 ELOVL5 EMID1 ENO1 ENOX1 EPHB1 ESRRG EZR FAM171A1 FAM184A FAT1 FGFR3 FOS FRMD4A GABBR1 GABRA2 GALNT18 GALNT2 GAPDH GINS3 GLUL GNAO1 GNAQ GNG7 GPC1 GPC6 GPI GPR37L1 GPRC5B GRIK4 GRIN2C GRM3 GTF2IRD1 HIP1R HMGB1 HMGCS1 HS3ST3A1 HSP90AA1 HSP90AB1 HSPA1A HSPA5 HSPA9 HSPH1 HTRA1 ID2 IDI1 JDP2 JUN KCNIP1 KCNJ10 KIF1A KIF21B KNDC1 LAMA1 LRRC3B LRRC4B LRRC4C MACF1 METRN MFAP3L MFGE8 MLC1 MMD2 MSI2 MT-ATP6 MT-CO1 MT-CO2 MT-CO3 MT-CYB MT-ND1 MT-ND2 MT-ND3 MT-ND4 MT-ND5 MT3 MXD4 NALF1 NAMPT NAV1 NCAN NCKAP5 NDRG2 NEK6 NFIX NHSL1 NKAIN3 NLGN4Y NOTCH1 NR4A1 NRXN1 NSMF NTM OAF OAT OLFM2 OSBPL3 OSBPL6 PAMR1 PDZRN3 PHACTR1 PIK3C2A PITPNA PITPNC1 PLEKHA6 PPP1R3C PPP6R2 PRAG1 PRKD1 PSAP PTGES3 PTN PTPRA PTPRG RAB11FIP3 RGS7 RHBDL3 ROR1 RORB RPLP2 RPS27 S100B SAMD4B SAT1 SCG3 SEL1L3 SEMA5A SERPINE2 SETBP1 SEZ6L SFXN5 SGCD SH3PXD2B SH3RF1 SHANK2 SIPA1L2 SLC1A2 SLC24A3 SLC25A33 SLC25A48 SLC27A1 SLC35F1 SLC38A1 SLC4A4 SLC6A1 SMARCA2 SNORC SNRNP70 SNTA1 SON SORCS2 SPARCL1 SPOCK2 SPON1 SPOP SQSTM1 SREBF2 SRGAP3 SRRM2 STEAP1B STXBP6 SYNE1 SYT11 TAFA1 TAFA5 TAOK3 TENM4 TET1 TFRC TIMP3 TMEM108 TMEM132A TMEM132B TMEM178B TMEM184B TOB2 TOM1L2 TPCN1 TSC22D4 TTLL4 TTYH1 TTYH3 UNC5D USP9Y UTY VEGFA WIF1 ZFHX4 ZFP36L2 ZHX2 ZNF532 ZNF98

Column: media-9.xlsx-Astro-braak_increase_late
Genes (249): A2ML1 ACSBG1 ADCY2 ADCY8 ADGRB3 AHNAK AK3 ALK ANAPC16 ANGPT1 ANK2 ANKS1B ARHGAP26 ARHGAP29 ARHGAP31 ARHGAP42 ARHGEF10L ARHGEF4 ARRB1 ASAP1 ASB3 ASTN2 ATP2B4 BCL6 BICD1 BOC C1orf21 CAB39L CACNB2 CADPS2 CAMK2B CAPN2 CDH2 CDH23 CDH4 CDR2 CFAP54 CHDH CHST11 CLDN10 CLIP2 CNTN1 COBL COL21A1 COL23A1 COL27A1 CPE CPEB3 CRADD CREB5 CSRP1 CSTPP1 CTDSPL CTNNA2 CTNND2 DAAM1 DAPK1 DENND1A DGKZ DHRSX DKK3 DLGAP1 DNM3 DOCK1 DOCK7 DOK5 DRC8 EEF2K EGFR EIF4G3 ENAH ERBIN EYA2 FAM107A FAM168A FAM171A1 FBXL17 FBXO2 FER FKBP5 FLRT2 FNDC3B FRMPD4 FTO FUT9 FYN GAB1 GFAP GJA1 GLIS3 GNG7 GPM6B GPRC5B GRAMD2B GRK3 GSN HGF HIF3A HMBOX1 HP1BP3 HPSE2 IL17RB IRS2 ITGB8 ITPKB ITSN1 KCND3 KCNJ10 KCNMA1 KCNN3 KIAA0232 LCOR LGI1 LHFPL6 LIMCH1 LPP LRP1B LRRN1 MACROD2 MAGI1 MAML2 MAP4K5 MAPK10 MARCHF6 MBNL1 MBNL2 MCPH1 MED12L MEGF10 MEGF9 MKLN1 MOB3B MPDZ MRAS MT-ATP6 MT-CO2 MT-CO3 MT-ND3 MTSS2 MTUS1 MXI1 NAV2 NAV3 NCAM2 NCAN NEBL NEDD4L NFIB NPAS2 NWD1 OXR1 PADI2 PARD3 PARD3B PCDH17 PCDH7 PDE3B PDE4DIP PDS5B PDZRN3 PFKP PHF21A PLCE1 PLEKHA5 PLEKHA7 PLPP1 PLXDC2 PNISR PPA2 PRCP PRDM16 PRKD1 PRKG1 PRKN PSD2 PSD3 PTCHD1 PTPRE PTPRJ PTPRK PURG RAMP1 RANBP3L RASSF8 REV3L RFTN2 RFX2 RFX3 RHOQ RHOT1 RIN2 RNF24 RORA RPS6KA2 SACS SAMD4A SASH1 SCRN1 SEM1 SEMA3D SESN1 SFXN5 SGCD SH3PXD2B SIPA1L1 SLC17A5 SLC20A2 SLC25A18 SLC38A2 SLC39A11 SLC39A12 SLC7A11 SLC7A2 SLC9A9 SMTN SOX5 SPECC1 SRGAP1 SRRM2 SSBP2 ST8SIA1 STARD13 SYNM TAFA5 TBC1D1 TBC1D5 TCF4 THRB TIAM2 TMEM184B TMTC1 TNRC6A TNRC6B TPD52L1 TRAK1 TRPM3 TRPS1 TSEN15 TSHZ2 TTC28 VCAN WDFY2 WWOX ZBTB16 ZBTB20 ZFP36L1 ZMAT3 ZNF704 ZSWIM6

Column: media-9.xlsx-Astro-braak_decrease_late
Genes (242): AASS ABI1 AGBL4 AHCYL1 ALDH1A1 AMMECR1 AMZ1 AMZ2 ANGPTL4 ANKAR ANKDD1A ANKUB1 AP3B1 AP3B2 APC APOE ARHGAP15 ARHGAP24 ARIH2 ARMH1 ATL2 BAALC BCL2L14 BCO1 BRINP2 C11orf58 C11orf65 C1QTNF7 C2CD5 CABLES1 CADPS CALN1 CBR4 CC2D2A CC2D2B CCDC18 CCNC CD38 CD47 CD99L2 CDH12 CEMIP CHN1 CHST9 CIRBP CLYBL CNTN5 CRLF3 CRY2 CYP7B1 DCHS2 DENND1B DNM1L DPH6 DPP10 DPP6 DPY19L3 DYNC2H1 DZIP3 EFEMP1 ELL2 ENOSF1 ENOX1 ENPP2 ENTPD1 ENTREP1 EPB41L2 ETNPPL F3 FADS2 FAM184A FARP1 FAT3 FBXL13 FERMT2 FGFR2 FGFR3 FGGY FILIP1L FSIP2 FTH1 FTL GABRA2 GABRB1 GAS7 GLIPR1L1 GLRX GLUD1 GNPTAB GOLGA8B GPC3 GPC5 GPC6 GPCPD1 GRIA2 GRIA4 GRIN2C GRM3 H3-3B HDDC2 HECTD2 HEPN1 HIF1A HMGN1 IFNGR2 IFT88 IL3RA IL7 INSYN2A INTS10 INTU IRF1 KCNQ3 KIAA0825 KIDINS220 KLHL28 LDLR LGI4 LRPPRC LRRC3B LRRC7 MBOAT2 MGAT4C MGST1 MOXD1 MTCH1 MTCP1 MTMR1 MYO10 MYO6 NALF1 NEGR1 NEK1 NKAIN3 NKTR NMD3 NMNAT3 NRP1 NRXN1 NUMB NUP58 OFD1 OGA OSBPL6 P2RY12 P2RY14 PAMR1 PAQR3 PARG PCNX2 PDCD6IP PDE5A PDHX PDXDC1 PER3 PHACTR1 PHIP PIK3C2A PIK3CB PITPNC1 PLAG1 PLD5 PPM1K PPP1R3C PPP1R9A PPP3CC PREX2 PRKCQ PRSS23 PTN PTRH2 RAB11A RALGAPA2 RAPH1 RASGRF2 RBM25 RBM39 RDX RERG RGS17 RGS20 RNF111 RPA3 S100B SAT1 SCG3 SCN11A SERPINE2 SETBP1 SFPQ SHISA6 SHOC1 SKP2 SLC14A1 SLC1A2 SLC1A3 SLC25A37 SLC35D4 SLC60A2 SLC6A1 SLCO1C1 SNED1 SPARCL1 SPATA6 SPDYE3 SPI1 SRPX2 SRSF5 STAT1 STRADB SUMF1 SYCP3 TAF1D TARBP1 TENM2 TEX9 TMEM164 TNC TPST1 TRPC1 TSHR TTN TUT4 U2SURP UBE3A UGP2 UNC80 UPP2 USP45 WDPCP WDR12 WSB1 YME1L1 ZC2HC1A ZC2HC1C ZMAT1 ZNF197 ZNF518A ZNF532 ZNF565 ZRANB2 ZRANB3

Column: media-9.xlsx-Astro-Protective_early
Genes (242): AASS ABI1 ACSBG1 AHCYL1 AKAP19 AKAP7 ALDH1A1 AMMECR1 AMZ1 ANGPTL4 ANKDD1A ANKUB1 APC AQP4 ARGLU1 ARHGAP15 ARHGAP24 ARIH2 ATL2 ATP1A2 ATP8B1 BAALC BCL2L14 BIRC6 BTD C11orf58 C1QTNF7 C2CD5 C2orf72 CACNB2 CALN1 CBR4 CC2D2A CC2D2B CCNC CD47 CD99L2 CDC37 CDH12 CEMIP CEP85L CGGBP1 CHI3L1 CHST9 CIRBP CLASP2 CLYBL CNTN5 COL10A1 CRLF3 CST3 CXCL14 DAAM2 DDX5 DENND1B DLC1 DMGDH DNHD1 DNM1L EFCAB13 EMC3 ENTPD1 EPM2A ERAP1 ERLEC1 ETFA ETNPPL EYS F3 FADS2 FAM184A FAR2 FDFT1 FGFR2 FGFR3 FILIP1L FNBP4 FSIP2 FTH1 FTL GABRA2 GAREM1 GLIPR1L1 GLRX GLUD1 GLUL GNPTAB GOLGA8B GPC3 GPSM2 GRAMD1C GRIA2 GRIA4 GRM3 H3-3B HADHA HDDC2 HECTD2 HEPN1 HES1 HLTF HMGCS1 HMGN1 HNRNPA2B1 HPSE2 ID2 ID4 IDI1 IFNGR2 IFT88 IGSF10 IL3RA IL7 INSYN2A IQCK IRF1 ITGA9 ITPR2 KCNQ3 KLHL28 KLHL32 LGI4 LRIG1 LRRC7 LRRTM1 LRRTM4 LUC7L3 MAK ME1 MEF2C MGST1 MMD2 MSMO1 MT2A MT3 MTCP1 MYO6 NALF1 NLGN4Y NMD3 NMT1 NUMB OAF OGFRL1 OMG OSBPL6 P2RY12 P2RY14 PAMR1 PAQR3 PARG PDE5A PDHX PDXDC1 PHEX PIGC PIK3C2A PIK3CB PLAG1 PLCB1 PLD5 PLPP3 POU2F1 PPP1R3C PPP1R9A PPP3CC PREX2 PRKCQ PRSS23 PSMA3 PTN PTPRZ1 PTRH2 RAB11A RAPH1 RASA1 RASGRF2 RBL2 RBM39 RBP2 RDX RERG RGS17 RHBDL2 RIMS1 RNF111 RNF212B RPA3 RPS27 SAT1 SCG3 SCML1 SECISBP2 SFTPD SGCD SGCE SHOC1 SKP2 SLC1A2 SLC1A3 SLC25A26 SLC35D4 SLC60A2 SLCO1C1 SNRK SPDYE3 SREBF2 SRPX2 SRSF5 STAG3 STAT1 STON2 STRADB SUMF1 SYCP3 SYN3 TAF1D TIMP3 TMLHE TNIK TNS3 TRIM9 TTN UBE3A USP53 USP9Y UTY VAV3 WDPCP WDR12 WDR17 WIF1 WSB1 XRRA1 ZC2HC1C ZNF197 ZNF213 ZNF302 ZNF565 ZNF98 ZNRF3 ZRANB2

Column: media-9.xlsx-Astro-Damaging_early
Genes (249): ABCA1 ABHD3 ADAMTS9 ADAMTSL3 ADGRB3 AFF1 AGAP1 AK3 ANAPC16 ANK2 ANKRD11 ANKS1B APP ARHGAP26 ARHGAP35 ARHGAP42 ASTN2 ATP2B4 ATXN1 BAG3 BAIAP2 BANP BAZ2B BCKDHB BNC2 BOC BTBD9 CACHD1 CADM2 CAMK2D CCND3 CDH4 CDK5RAP2 CELF2 CEP126 CERS6 CFAP54 CHL1 CHORDC1 CHST11 CLASP1 CLIP2 CLU CMIP CNN3 CNTN1 COL21A1 CRADD CRYAB CTBP2 CTDSPL DAAM1 DCAF5 DCLK1 DENND1A DGKB DIP2B DIP2C DLGAP1 DNAJA1 DNAJB1 DNAJB2 DNAJB6 DOCK3 DPP10 DRC11 DST EEF2K ELOVL5 ELP4 EPS15L1 ERBB4 ERBIN ERC1 ESRRG ETV6 EXOC4 EXOC6B EYA2 FAM107A FAM13A FARP1 FAT3 FBXO42 FHIT FHOD3 FIGN FKBP5 FOXN3 FRMD5 FTO FXR1 GAB1 GABBR1 GLIS3 GPC6 GPR174 HDAC4 HIF3A HIVEP2 HMGB1 HNRNPU HP1BP3 HSP90AA1 HSP90AB1 HSPA1A HSPA4L HSPB1 HSPD1 HSPH1 INPP4B IRS2 ITGB8 ITPKB JDP2 KANK1 KAZN KCND2 KCNJ3 KCNN3 KIF1A L3MBTL4 LIMCH1 LRRC1 LTBP1 MACF1 MAP2 MAP4K4 MAPK10 MAPT MARCHF3 MARK3 MBNL1 MBNL2 MEIS2 MIB1 MKLN1 MMP16 MPDZ MRTFA MT-ATP6 MT-CO2 MT-CO3 MT-CYB MT-ND3 MT-ND4 MT-ND5 NACC2 NAV3 NBEA NCAM1 NEBL NEDD4L NEK6 NPAS2 NPL NRG3 NXN NXPE1 OSBPL1A OSBPL3 P4HA1 PACS1 PALM PAPOLA PARD3 PBX1 PCSK5 PDE3A PDE4DIP PDS5B PLCB4 PLCE1 PLEC PLEKHA5 PLOD2 PLXDC2 PLXNA2 PNISR PPP1R12B PPP2R2B PRDM16 PRICKLE2 PTGES3 RAMP1 RBFOX1 RFX2 RFX4 RHOT1 RIN2 RORA RPS6KA2 RPTOR RUFY3 RXRA SAMD4A SCD5 SDCCAG8 SEM1 SEPTIN9 SERINC5 SERPINE2 SERPINI2 SEZ6L SGK1 SGMS1 SH3PXD2B SLC38A1 SLC7A11 SLC7A2 SMAD1 SMARCA2 SMYD3 SORBS1 SORT1 SOX9 SPON1 SQSTM1 ST13 ST6GAL1 STARD13 STARD3 STAT3 STIP1 SUGT1 SYNPO2 SYTL4 TAB2 TAFA5 TENM2 TIAM1 TIAM2 TLN2 TMTC1 TOB2 TRA2A TRAK1 VCAN VGLL4 WDR49 WWOX YARS1 ZBTB16 ZFAND3 ZFYVE21 ZHX2 ZMIZ1 ZNF516 ZNF706

Column: media-9.xlsx-Astro-Protective_late
Genes (248): AASS ABCC9 ABI1 ACSS3 AGBL4 AHCYL1 AHI1 AKAP10 AKAP13 AKT3 ALDH1A1 ALDH1L1 AMMECR1 ANGPTL4 ANKRD28 ANKUB1 ANTXR1 APC ARHGAP15 ARHGEF3 ASAP3 BAALC BCL2L14 BCL6 BMPR1B C11orf58 C1QTNF7 C1RL C3orf70 CADPS CALD1 CALN1 CC2D2A CC2D2B CD38 CD44 CD47 CD99L2 CDHR3 CEMIP CHI3L1 CIRBP CLEC16A CLIC4 CLIP1 CNN3 CNTN5 CNTNAP3B COLEC12 CPNE8 DDHD1 DDX24 DENND4A DEPP1 DHX36 DICER1 DLG2 DNM1L DOCK4 DPH6 DPY19L3 DPYSL2 DST DTNA DZIP3 EFEMP1 ELL2 ENPP2 ENTREP1 EPB41L2 ETV6 F3 FADS1 FADS2 FAM184A FAM20C FERMT2 FGF1 FGFR2 FILIP1L FNBP4 FSIP2 FTH1 GADD45A GALNT15 GFAP GLIPR1L1 GNA14 GOLGA8B GPC5 GPCPD1 GRIK2 H3-3B HDDC2 HECTD2 HGSNAT HIF1A HIPK3 HMGCS1 IDI1 IFITM3 IFNGR2 IFT88 IGF1R IGFBP7 IL7 INTS10 IRAG1 IRF1 ITGB4 ITPKC ITPR2 JUNB KCND3 KCTD3 KIAA1328 KLF7 LDLR LGI4 LIMK2 LIMS1 LMOD1 LRIG1 LRRC7 MACF1 MAN1C1 MAOB MAP1LC3B2 MAP3K14 MAP3K5 MAPRE2 MARCHF3 MAST4 MCL1 MED13L MFHAS1 MGST1 MRTFB MSMO1 MTF2 MTMR1 MYO6 MYO9A NALF1 NAMPT NAV1 NDRG1 NEK7 NEO1 NMD3 NRP1 NSD3 NTRK3 NUMB OGA OSMR OTUD7B P2RY14 PAM PAMR1 PAXBP1 PDE5A PDHX PFKFB3 PGCKA1 PIK3CB PIK3IP1 PIP4K2A PLCB1 PLCE1 PLEKHA5 PLSCR1 PLSCR4 PNN PNPLA8 PPFIA1 PPP3CC PREX2 PRKCQ PROS1 PRSS23 PSMG4 RAB11A RALGDS RANBP9 RASD1 RASGRF2 RBM25 RDX RFX4 RGL1 RGS17 RGS20 RNF19A RSRP1 RTN4 SAT1 SCARA3 SCML1 SEMA3B SLC14A1 SLC1A3 SLC25A36 SLC35D4 SLC39A14 SLC44A3 SLC60A2 SLC9A9 SMURF2 SNED1 SNTG1 SOD2 SPATA6 SPDYE3 SREBF2 SRP54 SRPX2 SRSF5 STK3 TAB2 TAF1D TENM4 TENT2 TEX9 TMBIM1 TMEM164 TPST1 TRPC1 TTC19 UBAC2 UBE3A ULK2 UNC80 VPS13D WASF2 WLS WRN WSB1 YBX3 YME1L1 YTHDF1 ZC2HC1A ZFP36 ZFYVE28 ZMAT1 ZNF518A ZNF708 ZRANB2

Column: media-9.xlsx-Astro-Damaging_late
Genes (249): ABCA1 ADGRB3 ADRA1A AGAP1 AHCYL2 AK3 AMER2 ANAPC16 ANK2 ANKS1B ARAP2 ARHGAP26 ARHGAP42 ARHGAP5 ARHGEF10L ARL17B ARNT2 ARRB1 ASTN2 ATP13A4 ATP1A2 BBS9 BMAL1 BMP7 BRINP3 CADM2 CDH20 CDH4 CDKL1 CELF2 CFAP54 CHPT1 CHST11 CNTN1 COL5A3 CPE CPEB3 CRADD CRB1 CTBP2 CTDSPL CTNNA2 CTNND2 DAPK1 DENND1A DGKZ DLC1 DLGAP1 DNAJB6 DNM3 DOCK3 DOCK7 DOK5 DPF3 EAF2 EFNA5 EGFR EMID1 EML6 EYA2 FAM13A FAM171A1 FAM171B FER FLRT2 FMNL2 FOXN3 FRMD5 FTO FUT9 FXR1 GABBR1 GDAP1 GJA1 GNA13 GPM6A GPM6B GRAMD2B GRK3 GSN HIF3A HMGB1 HP1BP3 HSP90AA1 HSPA1A HSPB1 HSPH1 IGSF11 ILDR2 INPP4B ITGB8 ITPK1 KANK1 KANSL1 KCNA2 KCNJ10 KCNMA1 KCNN3 KIAA0930 KITLG LARGE1 LCOR LCORL LGI1 LMNTD1 LPIN1 LRRC37A3 LRRN1 MACROD2 MAML2 MAPK10 MBNL2 MCPH1 MEGF10 METRN MGLL MIB1 MLLT3 MPDZ MRAS MSI2 MT-ATP6 MT-CO2 MT-CO3 MT-CYB MT-ND1 MT-ND3 MT-ND4 MTSS2 MTUS1 MYBPC1 NAV3 NCAM1 NCAM2 NCAN NCKAP5 NDRG2 NEBL NEDD4L NFIB NHSL1 NKAIN3 NPAS2 NR2F1 NR6A1 NRG3 NRXN1 NTRK2 NUP210L NWD1 OLFM2 PACRG PACS1 PAPOLA PARD3 PBX1 PCDH17 PCDH7 PDE3A PDE3B PDE4D PDE4DIP PDE7B PFKP PIK3R1 PLEKHA6 PLEKHA7 PLXNA2 PNISR PON2 PPARGC1A PRDM16 PRKG1 PSD2 PTGES3 PTPN4 PTPRJ PTPRK RAMP1 RANBP3L RASSF8 RAVER2 RFTN2 RFX2 RGMA RHOQ RHOT1 RNF220 RNF24 RORA RPS6KA2 SACS SAFB2 SASH1 SCD5 SEM1 SFXN5 SGCD SH3PXD2B SIPA1L1 SLC15A2 SLC24A3 SLC25A18 SLC35F1 SLC38A2 SLC39A11 SLC39A12 SLC7A11 SLC7A2 SMYD3 SNTA1 SORCS2 SOX5 SPAG16 SPON1 STARD13 STIM2 TAFA5 TBC1D5 TCF4 TENM2 THRB TIAM2 TLN2 TMEM178B TMEM184B TMEM47 TNRC6A TOX TPCN1 TRAK1 TRPS1 TTC28 TTC3 TTYH1 VAV3 VCAN WASF3 WDFY2 WWOX ZBTB16 ZFAND3 ZFHX4 ZHX3 ZMAT3 ZMYND8 ZNF423 ZNF706 ZSWIM6

Column: media-9.xlsx-Immune-braak_increase_early
Genes (250): ABCA1 ACER3 ACSL1 ADGRE2 ADGRG1 AGFG1 AGTPBP1 ALCAM ALOX5 ALPK1 ANK2 ANKS1A ANKUB1 ANOS1 APOE ARHGAP15 ARHGAP18 ARHGAP26 ARHGAP6 ARIH2 ASAH1 ATF6 ATG7 ATP11A ATP2B4 B2M BABAM2 BACH1 BCL6 BMP2K C1QB CARMIL1 CCND3 CD163 CD163L1 CD99L2 CEBPD CELF2 CHST11 CHSY1 CHSY3 CPEB4 CPM CPVL CTSB CTTNBP2 CYTH1 DCAF6 DDIT4 DENND1A DENND3 DISP1 DLEU7 DMXL2 DOCK5 DPYD DTNA DTNB DTNBP1 ELL2 EPB41L3 EPS15 ERC2 ERICH1 ETS2 ETV6 F13A1 FAM110B FAM13A FAM177B FAM20A FCGBP FCGR3A FGD4 FHIT FKBP5 FMN1 FMNL2 FNDC3B FRMD4B FTH1 FYB1 GALNT10 GAS7 GCA GK GLDN GLUL GNAQ GOLGA4 GOLPH3 GPC3 GPD2 GPR155 GRB2 GRIK1 GRK3 H2AC6 HAMP HCLS1 HDAC4 HIF1A IGF2R IL10RA IL15 IL4R IQGAP1 IRAK3 ITGAV JAK3 JAZF1 KCNIP1 KCNMA1 KLHL2 KYNU LAP3 LIMK2 LRRFIP1 LRRK2 LY96 MAN1A1 MAN2A1 MAP3K8 MARCHF1 MFSD1 MITF MPZL1 MS4A4A MS4A6A MSR1 MYO1E NAMPT NCK2 NEK11 NHSL1 NIBAN1 NLRC5 NT5C2 OXR1 PADI2 PAPOLG PAQR3 PDE8A PDK4 PELI1 PFKFB3 PGK1 PHC2 PHF21A PIK3CB PLSCR1 POU2F2 PREX1 PRKAG2 PRKCE PRKD3 PSTPIP2 PTPN1 PTPN2 PTPRC PTPRG PYGL QTMAN R3HCC1L RAB31 RASA2 RASSF2 RASSF4 RB1 RBM47 RBPJ REL RGS1 RHBDF2 RIMS1 RIN3 RNF13 RNF144B RNF149 RNF150 RNF175 ROCK1 RPS19 RPS6KA2 RPS6KA3 RUNX1 SCIN SDCBP SEC14L1 SH3BGRL SH3PXD2B SH3RF3 SH3TC1 SHOC1 SIPA1L1 SKAP2 SLA SLC11A1 SLC11A2 SLC1A3 SLC25A37 SLC2A3 SLC2A5 SLC2A9 SMAP2 SORT1 SP100 SPATA6 SPIDR SPP1 SPTLC2 SRGAP1 SRGAP3 SRGN SSH2 STARD13 STAT3 TANC2 TBC1D14 TBC1D2B TBC1D8 TBL1XR1 TCF4 TG TGFBR1 TLR2 TMED8 TMEM163 TNFAIP8 TNFRSF1B TNFSF13B TPK1 TRERF1 TRIM5 TRPM2 TRPS1 TSPAN14 TTC7A TXNIP UBXN2B UGCG USP15 UTRN VAV3 VMP1 VSIG4 WNT5A XRN2 ZBTB16 ZNF804A

Column: media-9.xlsx-Immune-braak_decrease_early
Genes (249): A2M ABCC4 ABR ADAMTSL2 ADAP2 AFF3 AIG1 AKT3 ANKH ANKRD11 ANKRD44 ANXA4 AOAH APBA2 APBB1IP APPL2 ARHGAP17 ARHGAP22 ARHGAP32 ARHGAP35 ASTN1 ATM ATP2B1 ATP2C1 AZIN2 B3GNT5 BAG3 BCAR3 BCAS3 BIN2 BLNK BNC2 C12orf75 CA8 CACNB4 CALCR CAPZB CARD11 CCDC50 CCDC92 CD83 CDH23 CECR2 CLCN5 CPED1 CSF1R CSF2RA CTBP2 CTTNBP2NL CX3CR1 CYFIP1 CYSLTR1 CYTH3 DAAM1 DENND11 DIAPH2 DIP2A DIP2B DNAJA4 DNAJB1 DOCK10 DOCK4 DOCK8 DPYS DSCAM EDA EEPD1 ELAVL4 EML1 EML4 ESRRG EVL FCHSD2 FER FMNL3 FRMD4A FUS GAK GAL3ST4 GALNT1 GATM GGTA1 GLCCI1 GNAS GNB4 GNG7 GPCPD1 GRAMD1B GRID2 HDAC9 HIBCH HPGDS HS3ST4 HSP90AA1 HSPA1A HSPH1 HTRA1 IGF1 IL6R IL6ST ITGA9 ITGAM ITGAX ITGB5 ITM2B ITPR2 JAK1 KBTBD12 KCNQ1 KCNQ3 KDM7A KHDRBS3 KIF26B KLF12 LPAR1 LPAR5 LPIN2 LRIG1 LRRK1 LYST MAF MAMDC2 MAML2 MAP3K5 MAP4K4 MARCHF3 MARCKS MCF2L MCTP2 MED12L MEF2C MGLL MICOS10 MKNK1 MRC1 MRC2 MSI2 MT-ATP6 MT-CO3 MT-ND3 NAV2 NAV3 NCKAP5 NLGN4Y NLRP1 NOL4L NOS1AP NR1D2 NR3C1 NRIP1 NXN OSBPL11 OSBPL6 OTULINL P2RY12 P2RY13 P3H2 PDE4D PDE9A PEAK1 PER3 PGCKA1 PGM5 PID1 PKN2 PLAT PLCL2 PLCXD3 PLPP1 PLXNA2 PMEPA1 POGZ PPP1R15A PPP6R2 PRDM11 PRKCA PSMA1 PTGES3 PTPN14 RASAL2 RASGEF1C RERE RGS10 ROCK2 RPS6KA5 RTTN RUBCNL RYR1 SAMSN1 SDK1 SEMA4D SENP6 SESN3 SFMBT2 SGMS1 SH2B3 SIRAL2 SLC22A23 SLC29A3 SLC4A7 SLC9A9 SMAD3 SMURF1 SNX29 SOCS6 SORL1 SOX5 SPECC1 SPIN1 SPRED1 SPTLC3 SREBF2 SRGAP2 SRGAP2B SRGAP2C SSBP2 ST6GAL1 ST6GALNAC3 STON2 STRBP SYNDIG1 SYT6 TAL1 TANC1 TBC1D4 TIAM1 TLN2 TNRC18 TPCN1 TPM1 TRAK1 TTC28 UBAC2 UBE2E1 USP53 USP6NL USP9Y UTY UVRAG VASH1 WLS ZBTB20 ZEB1 ZFHX3 ZFP36L2 ZMYND11 ZNF710 ZNRF2 ZSWIM6

Column: media-9.xlsx-Immune-braak_increase_late
Genes (250): ACSL1 AIDA AKT3 ALCAM ALOX15B ANAPC16 ANKRD44 ANP32A APOE ARHGAP15 ARHGAP22 ARHGAP6 ARL15 ARRB2 ASAH1 ATG16L2 ATG4C ATM ATP6V1B2 AUH AXL BAZ2B BBS9 BBX BNC2 BNIP3L CACNA1A CARD11 CCND3 CD74 CD81 CD86 CDK6 CELF2 CFLAR CHPT1 CIITA CLASP1 CLEC2D CMKLR1 CNTRL CPED1 CPM CPVL CREBL2 CREBRF CSF1R CSGALNACT1 CTBP2 CTTNBP2 CYRIA DEPTOR DNAAF9 DOCK2 DOCK4 DOCK5 DOCK8 DPYD DTNA DUSP10 DYM ELL2 ELMO1 EPB41 EPS15 FAM135A FAM13A FAM149A FBXL20 FER FGD4 FHIT FKBP5 FLI1 FMN1 FNDC3A FOXN3 FOXO3 GAB1 GALNT2 GLDN GPR155 GPRIN3 GRAMD1B GRK3 GSN HCLS1 HDAC9 HIF1A HP1BP3 HPS3 HS3ST4 IL13RA1 IL15 IMMP2L IQGAP2 IRAK3 IRS2 ITM2B ITPR1 JAK1 JAZF1 KCNMA1 KCNQ1 KCTD12 KHDRBS3 KLHL24 KLHL6 L3MBTL4 LAPTM5 LCORL LDLRAD4 LHFPL2 LRRK2 LYST MAML2 MAML3 MAN2A1 MAP3K3 MBNL1 MBNL2 MED13L MERTK MGAT1 MITF MSI2 MSN MSR1 MT-ATP6 MT-CO2 MT-CO3 MT-CYB MT-ND3 MT-ND4 MVB12B MXD4 MYCBP2 MYO1E NCOA2 NCOA3 NEDD4L NEK10 NEK7 NFIA NHSL1 NIPBL NOL4L OGFRL1 OSBPL3 OXR1 P2RX7 PADI2 PARP8 PBX3 PCM1 PDCD4 PDE3B PDGFB PDGFC PELI1 PELI2 PGM5 PICALM PIK3CA PIK3R5 PILRA PLCL1 PLXDC2 PPP1R12A PPP3CA PREX1 PRKAG2 PRKCE PRKCH PRKN PTPRG RALGAPA2 RASAL2 RASGRP3 RASSF2 RCSD1 RESF1 RFX3 RGS1 RGS12 RIN2 RIN3 RNF13 RNF130 ROCK1 RPS19 RUNX2 SAMD12 SAMD4A SARAF SDCBP SDCCAG8 SDK1 SERPINE1 SESN1 SFMBT2 SH3KBP1 SKAP2 SLA SLC2A9 SLC38A2 SLC6A6 SMAP2 SMARCA2 SNCA SNX27 SORL1 SORT1 SPON1 SRGAP1 SSBP2 SSH2 STARD13 TAB2 TANC2 TBC1D1 TBC1D16 TBC1D5 TBXAS1 TM6SF1 TMEM65 TMT1A TNPO1 TNRC6B TPRG1 TRIO TSC22D3 TSHR TTC7A TXNIP USP53 UTRN VASH1 VSIR WIPF1 WNT2B ZBTB1 ZBTB16 ZBTB20 ZFHX3 ZFP36L2 ZNF618 ZNF652 ZNF804A ZNF846

Column: media-9.xlsx-Immune-braak_decrease_late
Genes (250): ABI1 ACER3 ADAM9 ADGRB3 ADGRL3 AFF3 AGBL4 AGFG1 ALPK1 ANK2 ANK3 ANKS1A ANKS1B ANKUB1 APBB1IP APP ARHGAP12 ARHGAP26 ARIH2 ATP13A3 ATP2A2 ATRNL1 AZIN2 B3GNT5 B4GALT5 BACH1 BCAR3 BCL6 BIN1 C3 CADM2 CCDC200 CCNL1 CCSER1 CD226 CD83 CD99L2 CDKN1A CECR2 CEMIP2 CHSY1 CNTN5 CNTNAP2 CPEB4 CSMD1 CTNNA2 CTNNA3 CUL1 CX3CR1 CYFIP1 CYTH4 DCTN4 DDX21 DENND3 DLG2 DLGAP1 DPH6 DPP10 DPYSL2 DTNB DYNC2H1 EIF5B EML4 ENO4 ENPP2 EPB41L3 ERBB4 ERC2 F13A1 FAM20A FGF12 FGF14 FLVCR2 FOS FTH1 FUS GAREM1 GK GLUL GOLGA4 GPATCH2 GPC3 GPCPD1 GPM6A GPM6B GRB2 GRIA2 GRID2 GRIK1 GRIK2 H2BC8 HAMP HCK HIVEP2 HIVEP3 HRH2 HSP90B1 HSPA1A HSPA5 IARS1 IBTK ID2 IL1B IL1RAPL1 IL21R IL4R INSYN2B ITGAM ITGAV JAK3 KCNIP4 KCNQ3 KCNQ5 KLHL2 LAP3 LARGE1 LGMN LIMK2 LPAR6 LRP1B LRRC7 LRRTM4 LSAMP LY96 LYN MAGI2 MAP1B MAPK10 MARCHF1 MCF2L2 MED12L MICOS10 MKNK1 MNDA MRC1 MS4A4A MTCH1 NAALADL2 NALF1 NAMPT NAV2 NAV3 NCK2 NCKAP5 NEGR1 NFKBIZ NIBAN1 NKAIN2 NRG3 NRXN1 NRXN3 OLR1 OPCML OPRM1 PABPC1 PAG1 PARD3B PARP14 PCDH9 PCNX1 PDE4B PDE4D PER3 PFKFB3 PIK3CB PIM1 PIP5K1A PLAT PLCB1 PLCXD3 PLP1 PLTP PPP2R2B PPP6R2 PRKCA PRKCQ PSD3 PSMD1 PSTPIP2 PTK2 PTPN1 PTPN2 PTPRB PTPRD PTPRE PTPRM PUM3 QKI RAB11A RALGPS2 RALYL RANBP9 RAPGEF2 RASGEF1C RASGRF2 RBM25 RGL1 RIMS1 RIMS2 RNF111 RNF149 RNGTT ROBO2 RORA RUBCNL SAMSN1 SAT1 SCFD2 SCLT1 SETBP1 SFPQ SH3RF3 SHOC1 SIPA1L2 SLC11A1 SLC11A2 SLC2A3 SLC2A5 SNAP25 SNTG1 SOX5 SP140 SPARCL1 SPATA6 SPRED1 SREBF2 STAT1 STXBP5L SYT1 TAF1D TARBP1 TBC1D14 TCERG1 TFRC TGFBR1 TLN2 TMEM163 TMSB4X TRAF3 TTN TYMP UNC5C VAV3 WDFY3 WSB1 XRN2 YTHDC2 ZFP36 ZFP36L1 ZNRF2

Column: media-9.xlsx-Immune-Protective_early
Genes (248): A2M ABCC4 ADAM28 ADAMTS19 ADAP2 AIF1 ANGPT2 ANKRD44 ANKUB1 AOAH APPL2 ARGLU1 ARHGAP12 ARHGAP24 ATM ATP8B1 ATP8B4 B2M BHLHE41 BIN2 BLNK BMP2K BROX C11orf65 C3 CALCR CARMIL1 CC2D2B CCDC146 CCDC18 CCDC200 CD163L1 CD74 CD86 CD99L2 CEBPD CLEC7A CLU CPVL CRLF3 CSF2RA CSF3R CTTNBP2NL CX3CR1 CYFIP1 DAGLB DDX24 DDX5 DENND3 DENND6A DLEU7 DOCK8 DPH6 ENO4 ENTPD1 EPB41L2 FAM135A FAM149A FAM177B FAR2 FCGR3A FILIP1L FOXP2 FRMD4A FTH1 FYB1 GALNT10 GCC2 GPC3 GPCPD1 GPR183 GPR34 GRIK1 H1-3 H2AC6 H2BC18 H2BC21 H2BC4 H2BC5 HCLS1 HDGFL3 HEATR5B HGSNAT HMGN3 HNRNPDL HS3ST1 HTRA1 IFNGR1 IGSF6 IL13RA1 IL18 IL6ST INKA2 INPP5D INSYN2B IRAG2 ITGAM ITM2B KANSL1L KCNIP1 KLHL5 LDLRAD4 LILRB4 LPAR6 LPCAT2 LPIN2 LRRK1 LST1 LTC4S LUC7L3 MAF MAML3 MANBA MAP3K5 MAP3K8 MAP4K4 MCF2L2 MED12L MEF2A MEF2C MERTK MGLL MICOS10 MILR1 MIS18BP1 MKNK1 MNDA MTCH1 NAV3 NCKAP1L OLR1 OPRM1 ORMDL1 OSBPL11 OSBPL1A OTULINL P2RY12 P2RY13 PAQR3 PARP14 PCMTD1 PCNX2 PDE5A PIK3CB PIP5K1B PKN2 PLA2G4A PLAG1 PLAT PLCB2 PLCG2 PLCL2 PLD1 PPP6R2 PRKCQ PSMA1 PTPRB PTPRC RAB11A RASGEF1C RASGRF2 RASSF4 RB1 RCSD1 RDX RERE RGS1 RIC1 RIMS1 RIN2 RNF13 RNF166 RNF213 RPA3 RPL11 RPL19 RPL37A RPL41 RPS11 RPS18 RPS24 RPS8 RSRP1 S100Z SAMSN1 SAT1 SERPINB9 SFMBT2 SH3KBP1 SH3TC1 SHOC1 SIGLEC10 SLC11A1 SLC22A23 SLC35G2 SLC49A4 SLC4A7 SLC7A6OS SLC8A1 SMAP2 SORL1 SP110 SPATA6 SRGAP2 SRGAP2B SRGAP2C SRGN SRRM2 SSPN ST3GAL6 ST6GAL1 ST6GALNAC3 STAT1 STX7 SUMF1 SYNDIG1 SYTL3 TBC1D9 TBXAS1 TCF25 TCHP TGFBR2 TLN2 TLR2 TMEM156 TMSB10 TMSB4X TNRC6B TRIM22 TRIM5 TTC7A TUT4 UBAC2 USP53 USP6NL UTY UVRAG VAV3 VRK2 VSIR WDFY2 WIPI1 WSB1 ZFHX3 ZFP36L1 ZFP36L2 ZNF518A ZNRF2

Column: media-9.xlsx-Immune-Damaging_early
Genes (250): ABL2 ACSL1 ADGRB3 ADGRE2 ADGRL3 AEBP2 AGAP1 AGO2 AGO3 ALCAM ANK3 ANKRD17 ANKRD30BL ANKS1B APP ARAP2 ARHGAP26 ARHGAP31 ARID5B ASAP1 ASCC3 ASH1L ATG7 ATP11A ATP2A2 ATXN1 B4GALT5 BANP BAZ1A BBS9 BCL2 BCL2L1 BMPR2 BTRC CADM1 CADM2 CCL4 CD83 CDC42BPA CDK14 CELF1 CEMIP2 CERS6 CHORDC1 CHST11 CLIP2 CNTNAP2 CPEB4 CSMD1 CSMD3 CTNNA2 CTNNA3 CTNNB1 CTNND2 CTSL CUL1 CUX1 DENND4C DHRSX DLG2 DLGAP1 DNAJC3 DOCK3 DPP10 DPYD DSCAM ECPAS EIF4E ERBB4 ERC1 FAM20C FAM222B FARP1 FER FGF14 FKBP5 FLT1 FMN1 FNDC3B FNIP2 FOSL2 FRMD5 GAS7 GK GLDN GLS GNA13 GOLGA4 GPHN GPR174 GRAMD1A HDAC4 HERC4 HIVEP1 HIVEP2 HIVEP3 HNRNPC HOMER1 HS2ST1 HSP90AA1 HSP90AB1 HSPA5 HSPH1 IKZF1 IL1B IL1RAP IL1RAPL1 IL4R IMMP2L INTS6 IQCJ-SCHIP1 IQGAP2 ITGA9 JAK3 JAZF1 KCNIP4 KDM6B KHDRBS1 KLHL6 LARGE1 LCP2 LIMS1 LITAF LPP LRCH1 LRP1B LRRC4C LRRTM4 LSAMP MAGI2 MAP4K3 MARCHF1 MBP MCTP1 MECP2 MGAT1 MGAT5 MITF MT-ND3 MYO1E MYO5A MYO9B NALF1 NAMPT NCAM2 NCK2 NEDD4L NEGR1 NEK6 NFAT5 NFIC NFKB1 NFKBID NIBAN1 NKAIN2 NLGN1 NLK NOL10 NPAS3 NR4A1 NR4A3 NRG3 NRP1 NRXN1 NRXN3 NTM OPCML P4HA1 PACS1 PAG1 PAM PCDH9 PCGF5 PDE4B PDE8A PEAK1 PHACTR1 PIK3AP1 PITPNA PITPNB PLAUR PLCB1 PLCE1 PPARD PPARG PPP2R2A PPP2R2B PPP6R3 PRKCH PRUNE2 PSPC1 PTBP3 PTGES3 PTPN1 PTPN12 PTPRD PTPRG RAB10 RAB20 RAB7A RAB7B RALGAPA2 RALYL RASGEF1B RASGRP3 RBFOX1 RBM47 RBM6 RIMS2 ROBO2 RTN4 RUNX1 SAMD12 SCIN SETBP1 SETD5 SIK3 SIPA1L1 SLC26A3 SMAD3 SMYD3 SND1 SNTG1 ST18 STARD13 STAT3 STAU2 STK3 STPG2 STX4 TMTC2 TNFRSF10D TPRG1 TRAF3 TRIM44 TRIO TRPS1 TSC22D2 UBE2D3 UGCG VAPA VEGFA VTI1A WNK1 ZBTB1 ZCCHC7 ZFAND3 ZHX2 ZMIZ1 ZNF292

Column: media-9.xlsx-Immune-Protective_late
Genes (248): A2M ABCA1 ACER3 ADAM28 ADAMTS19 ADAP2 ADPGK AGO4 AKAP7 ALPK1 ANK2 ANKUB1 AOAH AP1B1 ARHGAP18 ARHGAP24 ARHGAP25 ARID5B ASAH1 ATG7 ATP13A3 ATP8B4 ATP9B AUTS2 AZIN2 B2M BMP2K BROX BTAF1 C11orf65 C9orf72 CACNA1D CACUL1 CARMIL1 CC2D2B CD163 CD226 CD69 CD74 CD83 CEBPD CIRBP CLEC7A CPQ CREM CSF2RA CSF3R CYRIA DCTN4 DENND3 DLEU7 DMXL2 DNAAF9 DOCK4 DOP1B DPH6 DPYD DUSP1 EIF4A2 ELL2 EML4 ENOSF1 ENTPD1 EPB41L3 EPSTI1 ERICH1 ESR1 EYS F13A1 FAM110B FAM177B FCGBP FGGY FKBP15 FOS FRMD4B FTH1 GK GLUL GPATCH2 GPCPD1 GPD2 GPR183 GPRIN3 GRB2 GRIK1 GSAP H1-3 H2AC6 H2BC8 H3-3B HAMP HAVCR2 HGSNAT HIF1A HLA-DMB HLA-DPB1 HLA-DQA1 HLA-DRA HLA-DRB1 HMGN3 HNRNPDL ID2 IFI44 IFI44L IFNGR1 IL18 IL4R INPP4A ITGAV ITGAX KCNIP1 KCNQ3 KLHL5 KYNU LGMN LPAR6 LRMDA LST1 LYN MANBA MAP3K8 MB21D2 MCF2L2 MCL1 MCTP1 MEF2A MICOS10 MIS18BP1 MKNK1 MS4A4A MS4A4E MSR1 MTCH1 MTERF1 MX2 NAALADL2 NAMPT NCKAP1L NHLRC3 NKTR NPL NSMAF NUBPL OLR1 OSBPL1A PADI2 PAPOLG PAQR3 PARD3B PARP14 PBX3 PDE4D PDE8A PEAK1 PER3 PFKFB3 PIK3CB PLA2G4A PLAT PLSCR1 PNN POU2F1 PPP6R2 PRKCQ PRKN PTPN2 PTPRC PTS QKI RAB11A RAB31 RAD51B RAPGEF1 RASGRF2 RBM25 RBPJ REL RGS1 RIMS1 RNF144B RNF149 RNF150 RNF213 RNPC3 RSRP1 SAMSN1 SAT1 SBF2 SCLT1 SECISBP2 SGK1 SH3TC1 SIGLEC10 SIPA1L1 SLC11A1 SLC22A23 SLC2A3 SLC35G2 SLC49A4 SLC60A2 SPTLC3 SRGAP3 SRGN SRSF11 SRSF5 ST3GAL1 STAT1 SUMF1 SWAP70 SYTL3 TAF1D TANC2 TARBP1 TBC1D14 TBC1D2B TBC1D8 TCF25 TCF4 TENT2 TFRC THEMIS2 TLN2 TLR2 TMEM156 TMEM163 TMEM259 TMSB4X TNFAIP2 TNFRSF1B TPK1 TRIM22 TRIM38 TRIM5 TTC28 TTC7A TTC7B TUBGCP2 UBAC2 ULK4 VAV3 VMP1 VRK2 VWA8 WSB1 ZFP36 ZFP36L1 ZNRF2

Column: media-9.xlsx-Immune-Damaging_late
Genes (249): ABHD3 ABR ADAMTSL2 ADGRG1 ADK AEBP2 AFF1 AIDA ALCAM ANAPC16 ANKRD17 ANP32A ARHGAP22 ARHGAP31 ARID1A ARL17B ARRB2 ATP11A ATP2C1 BANP BBS9 BBX BIN1 BLNK BLTP1 BMPR1A BNC2 C17orf67 CA8 CAB39 CACNA1A CALCOCO2 CAMKMT CARD11 CASK CCND3 CCNH CD81 CDK13 CDK6 CELF2 CEP350 CERS6 CHD7 CHORDC1 CHPT1 CHST15 CLASP1 CLIP2 CMIP CNTRL COTL1 CPEB3 CPED1 CSF1R CSGALNACT1 CTBP2 CTTNBP2 DENND1A DIP2B DISC1 DNAJA1 DNAJB1 DNAJB6 DNAJC3 DOCK10 DOCK11 DPYSL2 DSCAM DTNA E2F3 ELMO1 ELOVL5 EPB41 FAM13A FAM20C FER FKBP4 FKBP5 FLI1 FLOT2 FLT1 FMN1 FNBP1L FOXN3 FXR1 GAB1 GALNT2 GLDN GLS GNAS GPHN GRID2 GSN HDAC4 HDAC9 HERC4 HIBCH HNRNPU HP1BP3 HS3ST4 HSP90AA1 HSP90AB1 HSPA1A HSPA5 HSPD1 HSPH1 IFI16 IKZF1 IL6ST IMMP2L INTS6 IRAK3 IRS2 ITPR1 ITPR2 ITSN2 JAZF1 KANSL1 KCNQ1 KCTD12 KHDRBS1 KHDRBS3 LAT2 LCP1 LHFPL2 LPP LRCH1 LRRC37A3 LYST MAF MAML2 MAP3K5 MBNL1 MBNL2 MCF2L MED13L METTL21A MGAT5 MIB1 MPRIP MPZL1 MRC1 MSN MT-CO3 MT-ND3 MT-ND4 NAA16 NCK2 NCOA3 NCOR2 NEDD4L NEK10 NFAT5 NFATC2 NFIC NHSL1 NOL4L NRIP1 NSL1 NUFIP2 P2RY12 P4HA1 PACS1 PAPOLA PDS5B PDXK PHACTR2 PICALM PIK3AP1 PIP4K2A PPP3CA PREX1 PRKCB PTGES3 PTK2 PTPRG RALGAPA2 RASSF8 RESF1 RFX3 RIN3 RUBCNL RUNX1 RUNX2 RYR1 SAMD12 SARAF SDCCAG8 SDK1 SEM1 SEMA4D SERTAD2 SESN1 SESN3 SETD5 SGMS1 SH3RF1 SH3RF3 SHTN1 SKAP2 SLC15A2 SLC38A2 SLC6A6 SMARCA2 SNAP23 SNCA SNX3 SORT1 SPECC1 SPEN SPNS2 SPP1 SSBP2 ST13 STAG1 STAMBPL1 STARD13 STIP1 STK10 SUGT1 SYNDIG1 SYT17 TAB2 TBC1D1 TBC1D16 TBC1D5 TFEC TGFB1 TIAM2 TLE4 TLR5 TMEM65 TMOD2 TSHR TXNIP UBE2D3 UBE2E2 USP6NL VTI1A WASF2 XPO1 ZBTB1 ZBTB16 ZC3HAV1 ZFHX3 ZMAT3 ZNF706 ZNF846

Column: media-9.xlsx-Oligo-braak_increase_early
Genes (250): ABCA6 ABCC5 ADARB2 ADGRL3 ADIPOR2 AGMO AGO2 AGTPBP1 ALDH3A2 AMD1 AMER2 ANKRD30BL ANLN APOLD1 ARAP2 ARHGAP12 ARHGAP21 ARHGAP26 ARIH2 ARRDC3 ATOSA ATP11A ATRNL1 ATXN1 AVEN AZGP1 BBS2 BCKDHB BCL2 BCL6 BTBD8 CADM1 CADM2 CALN1 CBFB CCNH CCSER1 CD99L2 CDH20 CDK19 CDKL1 CELF2 CEP70 CFAP298-TCP10L CHORDC1 CHRM5 CHST3 CLDND1 CLMN CLU CNTN1 CREBRF CRIM1 CSMD1 CSMD3 CTNNA2 CTNND2 CXXC4 DGKG DIP2C DIPK2B DLGAP1 DNAJA1 DNAJB1 DOCK5 DOCK9 DPP10 DYNC1I1 DYSF EFHD1 EHBP1 ELMO1 ENO4 ENOX2 F8 FBXL7 FGF14 FIGN FKBP5 FMNL3 FNIP2 FRMD4A FXR1 GGCX GPC5 GPHN GPM6B GRIA4 GRIN2A GRM3 HAPLN2 HP1BP3 HSP90AA1 HSP90AB1 HSPA1A HSPA4L HSPH1 HTRA1 IGF1R IKZF2 IMMP2L ITGB8 ITPR2 KANSL1L KATNIP KAZN KCNIP4 KCNMB4 KCNQ5 KDM6A KHDRBS3 KIAA1958 KIF19 KIF6 KIRREL3 KIZ KLF15 KLF9 KLHL3 LAMA2 LAMP2 LIFR LRP1B LRP2 LRP2BP LRP4 LRRC1 LRRTM4 MAGEC3 MAN2A1 MAP2 MAPK10 MAPT MAT2A MDGA2 MELK MIB1 MT3 MTUS1 MXI1 MYRIP NAALAD2 NALF1 NBEA NCAM1 NCAM2 NDRG1 NDRG2 NDUFAF6 NEGR1 NFASC NMUR2 NPAS3 NPTX2 NRG3 NRXN1 NRXN3 NTRK2 NUP210L OGFOD1 OPCML OTUD7A PACRG PALM2AKAP2 PAPOLA PBX1 PCGF5 PCMTD2 PDE1C PDE7A PDK4 PDS5B PHACTR3 PIP4K2A PLCB1 PLCL1 PLEKHH2 PLPP4 PLXDC2 PPM1K PPP3CA PRKX PRUNE2 PSMG4 PTGES3 PTPRJ PTPRM QDPR RALGAPA2 RALYL RASA1 RASSF4 RELN RFTN2 RFX3 RGCC RHOBTB3 RIMS1 RIMS2 ROBO2 RTN1 SAMHD1 SELENOP SEM1 SEMA4B SERPINI1 SETD7 SGCZ SGK1 SGMS1 SHANK2 SHTN1 SLC22A23 SLC7A14 SLCO1A2 SLIT2 SNTG1 SNX30 SORBS1 SPARCL1 SPOCK1 ST13 ST3GAL6 STAT3 STXBP5L SYT1 TACC1 TAFA5 TBCD TCF4 TENM2 TIAM2 TLE4 TMEM144 TMPRSS5 TMT1A TOB2 TRHDE TSC22D3 TTC23L TXNIP UBE2B WWOX XPO1 ZBTB16 ZDHHC20 ZFPM2 ZHX2 ZNF652 ZNF706

Column: media-9.xlsx-Oligo-braak_decrease_early
Genes (250): ADAMTS4 AGPAT4 AHI1 ANAPC5 ANK3 ANKRD18A ANKS1B ANKUB1 ARGLU1 ASPA ASTN2 ATE1 BAZ2B BCAS1 BPTF C1GALT1 CA2 CAMK2N1 CARNS1 CCDC82 CCDC88A CCDC91 CCNY CCSER2 CDH1 CDK18 CDK5RAP2 CECR2 CERCAM CIRBP CNDP1 COBL COL16A1 COL9A2 CPLANE1 CRYL1 CTTNBP2 CXADR CYRIB DAPK2 DDHD1 DDX46 DENND5A DGKD DLG1 DMD DNAAF9 DNM1L DOCK3 DPH6 DTNA DTNB EEPD1 EMC10 ENOSF1 ENPP2 EPN2 ERBB4 EVI5 EXOC6B FA2H FAM13C FAM222A FAR1 FARP2 FBXL17 FBXO7 FGFR2 FNBP1 FOLH1 FRMD4B FRMD5 FUT9 GAB2 GALNT13 GALNT6 GAREM1 GATAD1 GLDN GLUL GNG7 GOLGA4 GRAMD2B GREB1L GSN HDAC9 HHIP HIP1R HIPK2 HNRNPDL HYCC1 IBTK IQGAP1 ITGA2 JAM3 JAZF1 KCNH8 KIAA0930 KIF13A KIF13B KLHL4 KNOP1 LDB3 LDLRAD4 LIMA1 LIPA LMTK1 LPAR1 LPGAT1 LPP LRIG1 LRRFIP2 LSAMP LSS LUC7L3 MAGI1 MAML2 MAP3K2 MAP4 MBP MCAM MEF2A MEGF9 MGAT5 MKRN3 MOG MT-CO1 MTMR2 MTMR7 MYO1D MYO1E MYO5A MYO9B MYRF NAALADL2 NCBP3 NEDD4L NLGN4Y NPC1 NR3C1 NTM NXPE3 OPALIN PADI2 PAFAH1B1 PARD3B PAXBP1 PDE1A PDE8A PER3 PIK3C2B PKP4 PLA2G4C PLEKHG3 PLEKHH1 PLLP PMP22 PNN POGZ PPFIBP1 PPM1H PPP1R12B PPP1R14A PPP1R16B PPP2R2B PPP2R3A PSD3 PSEN1 PSME4 PTN PTPRA PTPRS RAP1A RASGRF2 RBM25 RBPJ RHOBTB1 RHOU RNF13 ROR1 RSRP1 RTN4 RYBP SAMD12 SCD SEC14L5 SECISBP2L SELENOW SEMA3B SEMA4D SEPTIN4 SEPTIN7 SERINC5 SESTD1 SGIP1 SH3D19 SH3GL3 SIK3 SIPA1L1 SLC12A2 SLC13A3 SLC22A15 SLC25A13 SLC26A3 SLC4A8 SLC5A11 SLCO3A1 SLF2 SMURF1 SNX29 SPATA22 SRCIN1 SREBF1 SREBF2 SRRM1 SRRM2 SRSF5 STEAP1B STRN SVEP1 SYNJ2 SYT14 TAOK3 TET3 TF TIAM1 TMC7 TMEFF2 TMEM135 TMEM63A TMTC4 TP53TG5 TSPAN5 TTL TTLL11 TTLL4 TUBA1A UBE2E2 UGT8 UNC5C UTY UVRAG VSTM2B WSB1 ZDHHC9 ZEB2 ZFYVE16 ZKSCAN1 ZNF189 ZNF609
